Paper: PMC12892798 (part 1 of 2)
Gene lists read by software from the paper's tables and supplementary files (Rummagene). Names were converted to human gene symbols, whatever the organism studied; row order is not kept.

Column: 13059_2025_3846_MOESM2_ESM.xlsx-S1_DLPFC_-_weighted-Signature_1
Genes (44): S100P, C1QB, NUPR1, IGFBP5, SERF2, MYL6, PLAAT4, GATA3, TNFSF10, HSPB1, KRT8, ISG15, H2AJ, KRT19, APOE, SPDEF, IGFBP4, RPL41, B2M, KRT18, FAM107A, DDR1, IFITM3, FCGRT, S100A11, RPL13, COX6C, SLC39A6, CCND1, SMIM22, TAGLN, CALML5, BAMBI, IFI27, CRABP2, CD74, FAM234B, CD24, PFN1, CLIC1, RPL19, MYL9, FTL, VAMP8

Column: 13059_2025_3846_MOESM2_ESM.xlsx-S1_DLPFC_-_weighted-Signature_2
Genes (50): CPLX2, TMSB10, PIP5K1C, SYN1, GPM6A, SLC17A7, STMN3, SPARCL1, TSPYL1, CELF4, PHF24, KIF3C, DMTN, SYNPR, CDK5R2, DKK3, LDHA, LINGO1, PNMA2, SV2B, SLC8A1, SEPTIN3, PDZD4, PI4KA, TSPAN7, CAP2, SLC35F1, BSN, PRKCE, TBR1, NELL2, THY1, SPTBN2, IDS, CLSTN2, SNAP25, DNM1, MAP2, RPH3A, JPH3, PHACTR1, EPHB6, CLSTN1, CHN1, UBE2QL1, ADCY1, SLC25A22, UNC13A, DIRAS2, GNAS

Column: 13059_2025_3846_MOESM2_ESM.xlsx-S1_DLPFC_-_weighted-Signature_3
Genes (50): COX7B, GAP43, NRGN, DBNDD1, ATP5MK, MEF2C, SLC39A10, NDUFA3, SOD1, ATP1A1, TUBA1B, ATP1B1, ACSL6, GAD1, SAA1, FGF12, ATP5ME, GAPDH, SNCG, NEFH, ITM2B, OLFM1, KCNC1, CALM2, HSPA8, ATP5IF1, YWHAH, UCHL1, ATP1A3, VAMP1, MDH1, PPIA, COX7A2, ATP5F1E, RIMS3, SNAP25, NEFL, NDUFB1, COXFA4, NEFM, EPHA4, COX5B, HINT1, NSG1, FTH1, COX6A1, MDH2, TCEAL6, CRYM, GNB5

Column: 13059_2025_3846_MOESM2_ESM.xlsx-S1_DLPFC_-_weighted-Signature_4
Genes (35): NDRG2, FBXO2, RPL21, RPL34, SPARCL1, SFXN5, CLU, RPL37A, RPS29, PCSK1N, NSMF, RPS24, RPL37, RPL28, ALDOC, ENHO, RPL41, TMSB4X, GLUL, RPS21, MT3, RPS27, RPS25, FTH1, ATP1B2, CST3, EEF1A1, RPL38, FTL, RPL36, APOE, RPL31, SLC1A2, RPS28, RPLP2

Column: 13059_2025_3846_MOESM2_ESM.xlsx-S1_DLPFC_-_weighted-Signature_5
Genes (44): RPL18, RPS18, RPL10, RPL41, EEF1A1, CTSD, CST3, RPS14, FTH1, RPS8, RPL7A, LTF, MUC1, CYP4Z1, TFF1, RPS15A, AGR2, HBB, SCGB1D2, RPL32, SCGB2A2, RPL34, RPL29, SCGB2A1, RPS3A, RPL8, RPS27, RPS24, TPT1, RPL11, RPL12, SCUBE2, RPS27A, MGP, RPS4X, RPLP1, RPS15, COL1A2, AGR3, RPS12, COL1A1, TFF3, RPL35A, AZGP1

Column: 13059_2025_3846_MOESM2_ESM.xlsx-S1_DLPFC_-_weighted-Signature_6
Genes (49): MOBP, NKX6-2, PAQR6, PTGDS, CNTN2, GPRC5B, CLDN11, LHPP, GFAP, PPP1R14A, ERMN, TUBA1A, QKI, TTYH2, TSC22D4, FEZ1, RPL37, TF, SCD, PLEKHB1, FTH1, LAMP2, RNASE1, CNP, MOG, SELENOP, S100B, SPP1, MARCKSL1, GLDN, OPALIN, MBP, TMSB4X, BCAS1, TMEM144, CLDND1, CARNS1, HSPA2, CRYAB, MYRF, APOD, SEPTIN4, PLP1, MAG, QDPR, EVI2A, ENPP2, KLK6, UGT8

Column: 13059_2025_3846_MOESM2_ESM.xlsx-S1_DLPFC_-_weighted-Signature_7
Genes (47): YJEFN3, PRNP, OLFM1, SERPINE2, CARTPT, CALM2, ENC1, ITM2C, NRGN, YWHAH, CYP46A1, FKBP1A, LAMP5, RTN4, CALM3, ACTB, NCDN, HOPX, GNAS, NPTXR, THY1, FBXL16, CUX2, YWHAZ, PPP3CA, CALB2, SOWAHA, MT3, GPM6A, GRIN1, HPCAL1, PSAP, PPP4R4, ARPP19, PHYHIP, CALB1, CAMK2A, TESPA1, CAMK2N1, CKB, CCK, TMEM59L, CALM1, CNR1, DDN, DPP6, CLU

Column: 13059_2025_3846_MOESM2_ESM.xlsx-S2_DLPFC_-_unweighted-Signature_1
Genes (45): CD74, RPS23, KRT19, RPL10, GFAP, RPL19, RPS27A, RPS27, KRT8, CLU, GAPDH, RPL15, APOE, RPL13, RPL18, RPLP1, SERF2, IFITM3, B2M, RPL30, RPS18, FTL, RPL13A, RPS19, RPL32, RPS8, MYL6, RPL18A, TMSB10, IFI27, FTH1, EEF1A1, RPS15, TMSB4X, RPL41, CST3, RPS12, RPL8, RPS24, COX6C, RPL29, ACTG1, RPS14, RPL28, RPS2

Column: 13059_2025_3846_MOESM2_ESM.xlsx-S2_DLPFC_-_unweighted-Signature_2
Genes (45): TUBB2A, SNAP25, ACTB, CCK, DNM1, HSP90AA1, NRGN, UBB, CALM2, VSNL1, STMN1, ARPP19, CPE, TSPAN7, YWHAH, RTN3, SYT1, HSP90AB1, CKB, ACTG1, STXBP1, TUBA1B, GNAS, CHN1, PPIA, RTN1, DPYSL2, BASP1, TUBA1A, CLSTN1, PSAP, GPM6A, SLC17A7, GAPDH, THY1, CALM1, TMSB10, YWHAG, YWHAZ, MAP1B, SPARCL1, CLU, CALM3, TMEM59L, UCHL1

Column: 13059_2025_3846_MOESM2_ESM.xlsx-S2_DLPFC_-_unweighted-Signature_3
Genes (44): HINT1, SELENOW, ATP1B1, NRGN, ITM2B, FTH1, YWHAH, COX4I1, TMSB10, ACTB, PPIA, CALM2, UCHL1, CALM1, GNAS, VSNL1, OLFM1, COX7C, CFL1, UBB, ACTG1, TPI1, ATP5F1B, UBC, COX5B, MDH1, CKB, ATP5F1E, NEFL, CALM3, RPL41, TMSB4X, TUBB2A, COX6A1, SNAP25, ATP5MK, TUBA1B, RTN1, HSPA8, STMN1, MAP1B, RTN3, GAPDH, COXFA4

Column: 13059_2025_3846_MOESM2_ESM.xlsx-S2_DLPFC_-_unweighted-Signature_4
Genes (36): NDRG2, RPS21, RPS15, RPL21, RPL37A, RPL34, RPL36, RPL31, RPS24, FTH1, TMSB4X, CST3, EEF1A1, PTGDS, SLC1A2, SPARCL1, RPL13, RPL28, CAMK2N1, RPS28, RPS27, RPL37, APOE, CLU, RPL13A, RPL32, GLUL, RPS12, PCSK1N, MT3, FTL, RPL41, RPS29, COX6A1, RPS27A, RPLP1

Column: 13059_2025_3846_MOESM2_ESM.xlsx-S2_DLPFC_-_unweighted-Signature_5
Genes (41): FTH1, RPS8, RPS4X, RPL19, EEF1A1, RPS12, SCGB2A2, RPL8, RPL32, RPL41, RPL10, HBB, TFF3, RPS3A, RPS2, RPS27A, RPS27, RPS15, MT3, RPS18, RPL7A, RPL12, MYL6, RPL13A, MUC1, CST3, RPS15A, RPL11, MGP, RPS24, RPL29, TPT1, RPL18, RPLP1, RPL34, CTSD, RPL13, SCGB1D2, CLU, RPS14, TFF1

Column: 13059_2025_3846_MOESM2_ESM.xlsx-S2_DLPFC_-_unweighted-Signature_6
Genes (44): CLDND1, GFAP, FTH1, TMSB4X, RPL30, EEF1A1, TUBA1A, PTGDS, ACTB, RNASE1, MT3, PLP1, RPS12, RPL41, RPL10, S100B, RPL37A, CRYAB, GPM6B, RPS8, SCD, RPL32, UBB, DPYSL2, GAPDH, RPS27A, FTL, RPL28, RPL37, SELENOW, MOBP, MARCKSL1, SPP1, APLP1, MBP, PPP1R14A, RPLP1, TF, CNP, RPL34, RPS15, PTMA, ITM2B, RPS27

Column: 13059_2025_3846_MOESM2_ESM.xlsx-S2_DLPFC_-_unweighted-Signature_7
Genes (46): GPM6A, TMEM59L, VSNL1, ITM2C, CAMK2N1, OLFM1, PRNP, CALM1, PCSK1N, ACTB, CAMK2A, CLSTN1, GNAS, HOPX, MT3, CALM2, RTN4, CALM3, ENC1, PPP3CA, CPE, CKB, NCDN, PEBP1, ITM2B, PHYHIP, NRGN, CHN1, PSAP, THY1, SPARCL1, GRIN1, HPCAL1, PLD3, ARPP19, DKK3, CCK, YWHAZ, CLU, FBXL16, YWHAH, APP, EEF1A1, DYNLL1, APLP1, GAPDH

Column: 13059_2025_3846_MOESM2_ESM.xlsx-S5_ColonCancer_-_weighted-Signature_1
Genes (50): S100A9, CD86, TGFBR1, IL1B, MRC1, ELANE, CXCL16, CCL2, ITGA5, NRP1, MAFB, SERPINA1, LRP1, ITGAX, TBK1, CD14, IL4I1, MMP9, HAVCR2, PKM, MARCO, LYZ, GPX3, CD40, CEBPB, TLR2, MSR1, IFNGR2, CYBB, SPP1, TREM2, TMEM37, CXCL5, MMP12, CXCL8, MMP7, KIR3DL2, CSF1R, TGFB1, MMRN1, ITGAM, ITGB2, CCR1, CD83, FCGR2A, CD276, CSF1, FCGR3A, TNFRSF9, THBD

Column: 13059_2025_3846_MOESM2_ESM.xlsx-S5_ColonCancer_-_weighted-Signature_2
Genes (50): HDAC1, KRAS, BRD4, CD244, RELA, NFKB1, KITLG, IDH1, LDHA, CD1C, CCND1, LGALS9, PTK2, CTNNB1, CA7, AKT1, HIF1A, NRAS, CD70, PKM, CXCR2, VTN, NFE2L2, MTOR, HRAS, NOS3, SHARPIN, IL12RB2, HDAC3, CCR3, CXCL16, LMNA, RAF1, EGF, CLEC4C, MAP2K1, CCL26, KLRC1, CD276, CDK6, YAP1, JAK1, FLI1, SELL, SMAD2, CD207, BCL2L1, PDGFC, CD3G, DIABLO

Column: 13059_2025_3846_MOESM2_ESM.xlsx-S5_ColonCancer_-_weighted-Signature_3
Genes (50): AMOTL2, JAK1, BRD4, FLI1, NFE2L2, FZD7, TBX3, MAP2K1, KDR, MET, LAMB3, LRP1, HAVCR2, IFNGR2, KRAS, CCL1, YAP1, TGFBR1, CD70, PLOD2, XBP1, CA9, BCL2L1, CDKN1A, CDH1, PKIB, TNFRSF13B, EPCAM, NEDD4, CCL3, CX3CR1, PDK1, KITLG, HDAC1, CEBPB, IFNAR1, VEGFB, PTK2, LMNA, CCR3, LDHA, SMAD2, IDH1, NF1, CDK6, NRAS, TMEM59, ITGB1, CEACAM1, PKM

Column: 13059_2025_3846_MOESM2_ESM.xlsx-S5_ColonCancer_-_weighted-Signature_4
Genes (50): STAT3, ITGB1, EPHB4, HDAC1, JAK1, CDKN1B, CCL11, NFKB1, IFNAR1, BMI1, IGF1, RELA, STAT6, CD244, BCL2L1, TEAD4, BST2, CR2, TEAD1, KRAS, BRD4, YAP1, RB1, PIK3CA, CDK4, CD8A, CXCL12, RAF1, CTNNB1, ASCL2, PROX1, CREBBP, MAML1, LGALS9, CXCR2, CCND1, MYC, PRTN3, SPRY2, SMAD2, TBK1, SMARCA4, AKT1, CCL7, NFE2L2, PKM, PTK2, DIABLO, HDAC3, HIF1A

Column: 13059_2025_3846_MOESM2_ESM.xlsx-S5_ColonCancer_-_weighted-Signature_5
Genes (50): PDGFB, EGFR, NFKB2, AKT1, CDH1, RELA, LAMB3, BAK1, PROX1, PTK2, ERBB2, PPARD, LRP5, WNT3, LAMC2, ITGB1, CXCL1, JAK1, CCR3, ATF3, LMNA, YAP1, IL23A, FGF2, SMAD2, CD276, LGR6, TEAD4, CXCL16, MAP2K1, AMOTL2, IFNGR2, TGFBR2, IFNGR1, CEACAM1, ZBED2, CCND1, BRD4, TEAD1, KRAS, MET, BCL2L1, EPHA2, JUNB, PDGFA, TCF7L2, MMP7, DKK1, FOSL1, GPX3

Column: 13059_2025_3846_MOESM2_ESM.xlsx-S5_ColonCancer_-_weighted-Signature_6
Genes (47): GPX3, PIK3CG, TNFSF9, NLRC5, MTOR, TAPBP, IGF1, CLEC4C, RB1, PREX2, ARAF, KIR2DL4, DIABLO, KRAS, FCER1A, KLRC1, BMI1, PDK4, FCER2, MFAP5, MPO, STAT1, TAP1, BCL2L1, TGFB2, NOS2, CCND1, ATR, IFNAR1, SMAD2, BTLA, SELP, SRPRB, IRS1, BAK1, IFITM1, NRAS, BST2, CSF3, HRAS, PIK3CA, HDAC3, TGFBR2, IL23A, ITGB1, MUC4, TAP2

Column: 13059_2025_3846_MOESM2_ESM.xlsx-S5_ColonCancer_-_weighted-Signature_7
Genes (50): VEGFB, TBX3, AKT1, CD207, RELA, IL1R2, NFE2L2, IFNGR2, BRD4, TNFSF9, AMOTL2, KLRC1, CA7, PTK2, TLR9, NRAS, EGF, YAP1, JUNB, TP63, HDAC1, RORC, LMNA, IL22, VTN, CEBPB, MAP2K1, NOS3, RAF1, FOSL1, IGF1, CCR3, DIABLO, ATF3, JUN, CDK6, KRAS, IKZF4, PKM, STAT3, SPRY2, JAK1, STAP1, DDIT3, CDKN1A, TGFB2, BAK1, SMAD2, IFNG, IL12B

Column: 13059_2025_3846_MOESM2_ESM.xlsx-S5_ColonCancer_-_weighted-Signature_8
Genes (49): KIT, CDH1, TAP2, TMEM59, MYC, TGFB2, PTK2, TAP1, ICAM2, SERPINA1, FLI1, EPHB4, LGALS9, ERBB2, EGFR, IFNGR1, FGFR3, FGFR2, TAPBP, CTSG, RORC, CCL28, HDAC1, SRC, CXCL16, STAP1, TNFSF10, IFNGR2, IFNG, MET, MUC4, IL3RA, INSR, VSIR, FOSL1, NOS3, EPHA4, PRKCA, CD276, MUC1, BAK1, STAT6, CD22, PPARGC1A, EPCAM, KIR2DL4, LRP5, IFNB1, FCER1A

Column: 13059_2025_3846_MOESM2_ESM.xlsx-S5_ColonCancer_-_weighted-Signature_9
Genes (50): IFNAR1, HDAC3, RELA, MPO, PMS2, KRAS, RAF1, SMARCA4, NF1, BRD4, ROS1, CDK6, TEAD1, IGF1R, IKZF4, BRAF, DNMT3A, PTEN, IRS1, BMP1, MAML1, IRF3, IL12B, STAT6, PTK2, PRKCA, LRP6, IKBKB, ICOSLG, AKT2, LEF1, TBK1, CASP8, SHARPIN, MSH3, TCF7L2, CD276, APC, MLH1, CSF2, CCR10, ARAF, CREBBP, SRC, TGFBR3, BMI1, HRAS, TSC1, TCL1A, PIK3CA

Column: 13059_2025_3846_MOESM2_ESM.xlsx-S5_ColonCancer_-_weighted-Signature_10
Genes (50): JUNB, EGFR, FABP2, MMP2, SERPINE1, IL1B, CCR3, FCGR2A, IL1R2, FFAR2, SNAI1, CXCL8, IL6, KLF2, CXCR1, FOSL1, CD1B, NFKBIA, S100A9, ITGAX, CSF3R, ATF3, TLR1, PDK4, IL5RA, PLA2G2A, TGFBR2, ACKR3, PTGS2, LMNA, CEBPB, SIGLEC1, CXCL12, ELANE, NRP1, EGR1, TGFBR3, TLR2, IGF1, THBD, DUSP1, IL6R, STING1, LRP1, FOS, CTSG, PROK2, MMP1, COL6A3, SOCS3

Column: 13059_2025_3846_MOESM2_ESM.xlsx-S5_ColonCancer_-_weighted-Signature_11
Genes (45): CEBPB, CA9, TMEM37, COXFA4L2, HDAC1, SMAD2, NOS2, LDHA, BCL2L1, HRAS, NFKBIA, TAPBP, BAK1, IFITM1, MYBL2, KRAS, BRD4, CIITA, AKT1, WNT3, TNFSF9, S100A9, PTK2, ACKR3, IFNGR2, RELA, IFNAR1, NEDD4, LGALS9, YAP1, PKM, GPX3, MMP1, LRP1, MAFB, IFNGR1, PLOD2, SERPINA1, TBX3, VEGFB, PKIB, DIABLO, FZD7, CEACAM1, AMOTL2

Column: 13059_2025_3846_MOESM2_ESM.xlsx-S5_ColonCancer_-_weighted-Signature_12
Genes (50): ZEB1, HGF, FAP, LRP1, LOX, ITGA5, AMOTL2, WWTR1, LMNA, FZD7, SIGLEC1, FGF1, ROR1, DES, CXCL12, ANGPT1, VEGFB, PDPN, PLOD2, WNT3A, TNFSF4, DUSP1, SFRP2, SMOC2, MYH11, MFAP5, YAP1, CD8B, AKT3, TGFB1, MMP2, IRS1, COL11A1, ELN, FGFR1, NRP1, ACTA2, FBLN1, ITGA1, TGFB3, VCAM1, COL6A3, ITGB1, ACKR3, GPX3, CAV1, SNAI2, PDGFRA, TGFBR1, SMO

Column: 13059_2025_3846_MOESM2_ESM.xlsx-S5_ColonCancer_-_weighted-Signature_13
Genes (50): ESCO2, ZEB1, WNT5A, CCL26, FGFR1, PDGFRA, COL5A1, CD248, ANGPT1, FLI1, SMO, FAP, ITGB1, CD1C, CD276, SNAI2, MMP11, MMP2, CSF1, IRS1, PAX5, ITGA1, CD1E, COL4A1, VCAM1, TGFBR1, TNFSF4, CMKLR1, FABP2, TNF, FZD7, COL11A1, TGFB2, PDPN, TWIST1, ITGA4, COL6A3, TNC, BMP1, PDGFRB, YAP1, HGF, NCAM1, ROR1, AMOTL2, COL1A1, LRP1, TGFB1, CD19, PLOD2

Column: 13059_2025_3846_MOESM2_ESM.xlsx-S5_ColonCancer_-_weighted-Signature_14
Genes (50): CXCL16, ASCL2, RORC, SOX2, BRD4, ICAM2, MAP2K1, SMAD2, SOD2, BAK1, BCL2L1, CDK4, NOS3, TP53, RELA, SHARPIN, DIABLO, VEGFB, KITLG, SRC, RAF1, AKT1, BAX, CX3CR1, IDH1, PPARGC1A, HDAC1, HDAC3, LGALS9, NRAS, IFITM1, JAK1, SELL, CEBPB, BST2, IFNGR2, GZMB, ARG1, CD207, CDK6, PTK2, KRAS, STAT5A, STAT3, LMNA, PTEN, HRAS, YAP1, NFKB1, NFE2L2

Column: 13059_2025_3846_MOESM2_ESM.xlsx-S5_ColonCancer_-_weighted-Signature_15
Genes (50): MCM2, PTK2, BMI1, PCNA, MAP2K1, MSH6, SMARCA4, BRD4, AKT1, NFE2L2, HRAS, SMAD2, DIABLO, CCND1, CCNE1, CDK2, IFITM1, MSH2, CDCA7, SRPRB, RB1, MLH1, RELA, ARG1, MCM6, CHEK1, MYC, KITLG, EPHB4, ATR, CHEK2, EGFR, EZH2, NFKB1, NEDD4, TEAD4, E2F1, CD207, HIF1A, ESCO2, MSH3, DNMT1, YAP1, HDAC1, HDAC3, WNT3, SPRY2, BRCA1, RAF1, CDK4

Column: 13059_2025_3846_MOESM2_ESM.xlsx-S5_ColonCancer_-_weighted-Signature_16
Genes (50): CD274, STAT5A, NFKBIA, TWIST1, BRD4, BST2, CEBPB, SOD2, CCL17, CCL3, RELA, IDO1, NFE2L2, JAK1, ICAM1, TNFRSF9, NFKB2, CCL22, IL12A, IL6, CXCL1, SNAI2, CD80, CSF3, TNF, IFNGR2, CXCL11, CD83, STAT3, FABP2, NFKB1, HIF1A, CXCL2, PDPN, CCL8, LAMP3, WWTR1, TGM2, CXCL9, CCL2, CXCL16, IL23A, CXCL10, CX3CL1, TNC, MUC4, CCR7, IFNGR1, TNFSF10, IDO2

Column: 13059_2025_3846_MOESM2_ESM.xlsx-S5_ColonCancer_-_weighted-Signature_17
Genes (50): STAT5A, IL12B, TRAT1, STAT6, KLRG1, TGFB3, TP53, CDCA7, EGFR, IL21, NF1, CCR6, LAG3, SPRY2, TAP2, ITGB1, ERBB3, ITGA1, NOTCH1, TBX3, TCF7L2, CDH5, SRC, INSR, SMO, GZMH, STING1, EPHB4, ASCL2, MMP11, ERBB2, MYC, LRP1, PRKCA, CD5, ENG, CD160, CDH1, TAP1, IGF1R, TAPBP, EPHB3, JAK1, BRD4, HDAC1, LRP5, FGFR3, BST2, PAX5, ICAM2

Column: 13059_2025_3846_MOESM2_ESM.xlsx-S5_ColonCancer_-_weighted-Signature_18
Genes (44): SERPINA1, ITGAX, TREM2, CSF1R, LRP1, XCR1, CXCL9, CD86, DUSP1, GPX3, CLEC4C, CCR1, CX3CR1, TGFBR1, HAVCR2, LYZ, PDK4, C1QC, PDCD1LG2, ITGB2, MRC1, FCGR3A, CD207, CD14, IL4I1, CD209, FCGR2A, NRP1, TLR2, CYBB, MAFB, CD40, MSR1, IFNGR1, CMKLR1, CD1C, CXCL16, TLR1, CIITA, ITGA4, CD4, ITGAM, CD163, CSF2RA

Column: 13059_2025_3846_MOESM2_ESM.xlsx-S5_ColonCancer_-_weighted-Signature_19
Genes (49): CTLA4, TNFRSF4, TNFRSF13C, CR2, PTPRC, TGFB1, CCL4, CCR5, CD40LG, CCR4, GNLY, STAT4, MS4A1, CTSW, TNFRSF18, NCOR2, CCR8, CD8A, KLRB1, ETS1, ITGA4, CD3D, CXCR4, ZAP70, ICOS, GZMA, PDCD1, CXCR3, PRF1, ITK, NKG7, GZMH, CD28, CXCR6, IL2RB, CD3G, BLK, CD19, TIGIT, CD22, CD2, CD3E, KLRK1, SELPLG, EOMES, CCL5, CSF1, GATA3, FOXP3

Column: 13059_2025_3846_MOESM2_ESM.xlsx-S5_ColonCancer_-_weighted-Signature_20
Genes (50): TNF, HIF1A, PLOD2, YAP1, COL11A1, ITGA5, AKT3, TNFSF4, HGF, FGFR1, ITGA1, SLC13A3, ICOSLG, IKZF2, COL6A3, NRP1, FN1, LOX, FGF1, NF1, CSF1, PDGFC, LRP1, HAVCR2, WWTR1, FAP, SNAI2, TNFRSF9, FLI1, SERPINE1, IL6, TLR2, VCAM1, CTSG, BMP1, TMEM37, VEGFC, IFNB1, TGFBR1, ITGB1, TGFB3, TGFB1, FZD7, RORC, PDPN, TNC, TGM2, ADAMTS4, CCR7, COL5A1

Column: 13059_2025_3846_MOESM2_ESM.xlsx-S5_ColonCancer_-_weighted-Signature_21
Genes (50): TEAD4, IGF1R, PKM, DIABLO, LGALS9, TGFBR2, CCND1, TBX21, SMARCA4, PTK2, BCL2L1, EPHB4, MYC, TEAD1, CXCL12, CCL17, SHARPIN, PDGFA, RELA, BRD4, CX3CL1, CR2, CTLA4, CDK4, ASCL2, YAP1, IGF1, NFE2L2, JUN, AKT1, NOS3, MAML1, HDAC1, EGF, TGFBR1, HDAC3, SMAD2, ERBB3, SPRY2, STAT6, CDKN1B, ERBB2, LGR6, CDH1, BMI1, AXIN2, SOX9, CTNNB1, KRAS, CREBBP

Column: 13059_2025_3846_MOESM2_ESM.xlsx-S5_ColonCancer_-_weighted-Signature_22
Genes (50): IRF3, TCF7L2, CCR1, CREBBP, AMOTL2, INSR, FGFR2, DDIT3, SLC26A3, FGFR3, WNT3, CA7, IFNGR1, PRKCA, SH2D1B, NEDD4, BRD4, LRP5, LAMB3, FZD7, IKBKB, PPARD, AKT1, RORC, CXCR3, EPHA2, BAK1, RELA, TEAD1, PDK1, AKT2, IL6R, VEGFA, TBX3, ATF3, CEACAM1, STAT6, ICOSLG, ACKR3, PLOD2, TNFSF9, WNT3A, ERBB2, EZH2, ROS1, BMP1, LRP1, IL12A, PDGFA, BRCA1

Column: 13059_2025_3846_MOESM2_ESM.xlsx-S5_ColonCancer_-_weighted-Signature_23
Genes (50): TAPBP, LRP6, LRP5, SPRY2, NFE2L2, TNFSF10, PTEN, IFNGR1, FABP2, CASP8, RAF1, IKBKB, TGFBR2, ERBB2, EGFR, SLC13A3, KRAS, PDGFA, NOS2, MSH3, SLC26A3, PTK2, IFNAR1, FZD7, IRS1, IGF1R, WNT3, LAMB3, APC, TMEM37, SMAD2, ATR, INSR, MYC, TBK1, RB1, NEDD4, LGR6, YAP1, CREBBP, DUSP6, IFITM1, SRPRB, CDH1, EPCAM, NRAS, CDKN1B, ACKR3, ERBB3, PIK3CA

Column: 13059_2025_3846_MOESM2_ESM.xlsx-S5_ColonCancer_-_weighted-Signature_24
Genes (50): WWTR1, INSR, MMRN2, NRP1, TGFB1, BMP1, CD248, ADAMTS4, ITGA1, CAV1, DUSP1, ZEB1, PREX2, KDR, ACKR3, SNAI2, ENG, NOS3, JAK1, KITLG, CD40, COL4A1, CLDN5, ITGB1, TGFBR2, PGF, MMRN1, PDGFRB, ITGA5, ANGPT2, THBD, PDGFB, PLVAP, CLEC14A, AKT3, KLF2, PDGFA, HIF1A, VCAM1, FLT1, VWF, TEK, ETS1, SERPINE1, VEGFC, PECAM1, CDH5, SNAI1, IL3RA, FLT4
